Paper: PMC12538952 (part 4 of 6)
Gene lists read by software from the paper's tables and supplementary files (Rummagene). Names were converted to human gene symbols, whatever the organism studied; row order is not kept.

Column: 12864_2025_12133_MOESM10_ESM.xlsx-Supplementary_table_4_H-Unnamed_5
Genes (2467): A1CF, AAK1, AASDH, AASS, ABAT, ABCA1, ABCA13, ABCA4, ABCA9, ABCC11, ABCC2, ABCC6, ABCC9, ABCD3, ABCD4, ABCG1, ABCG5, ABHD17B, ABHD17C, ABHD3, ABHD6, ABI2, ABLIM1, ABLIM2, ABLIM3, ABR, ABRA, ABTB3, ACAP2, ACHE, ACOD1, ACOX2, ACP7, ACSL1, ACSL5, ACSS3, ACTL6A, ACTN2, ACTR1B, ACVR1B, ACVR1C, ADAM12, ADAM22, ADAMTS16, ADAMTS19, ADAMTS20, ADAMTS3, ADAMTS7, ADAMTS9, ADAMTSL1, ADARB1, ADARB2, ADAT2, ADCK1, ADCY10, ADCY2, ADCY8, ADD2, ADD3, ADGB, ADGRB3, ADGRF5, ADGRG5, ADGRL2, ADGRV1, ADIPOQ, ADK, ADNP, ADPRH, ADRA1A, ADSL, AFAP1L2, AFDN, AFF1, AFF3, AFG2A, AFP, AGAP1, AGBL1, AGBL2, AGBL3, AGK, AGMO, AGPAT4, AGPAT5, AGPS, AGR2, AGRN, AGTPBP1, AHI1, AIDA, AIG1, AK2, AK5, AKAP13, AKAP6, AKAP9, AKR1B1, AKR1D1, AKT3, ALB, ALCAM, ALDH18A1, ALDH1A1, ALDH8A1, ALDOB, ALG11, ALK, ALKBH8, ALMS1, ALPK1, AMER2, AMOTL1, AMPH, AMTN, ANGPT1, ANGPT4, ANK3, ANKEF1, ANKH, ANKRD10, ANKRD16, ANKRD17, ANKRD24, ANKRD28, ANKRD44, ANKRD55, ANKRD6, ANKRD66, ANO1, ANO10, ANO2, ANO3, ANO5, ANO6, ANO9, ANTXR1, ANXA1, ANXA3, ANXA4, ANXA5, AOC2, AOPEP, AOX1, AP3B1, AP3M1, APBA1, APC, APH1B, APOB, APOD, APP, AQP3, AQR, ARAP2, ARB2A, ARFGEF1, ARFGEF3, ARFIP1, ARHGAP10, ARHGAP12, ARHGAP24, ARHGAP39, ARHGAP42, ARHGEF12, ARHGEF26, ARHGEF28, ARHGEF38, ARID1A, ARID1B, ARID5B, ARL14EP, ARMC3, ARMC9, ARNT2, ARPP21, ARSB, ARSJ, ART3, ASAH1, ASAP1, ASB2, ASB4, ASB7, ASPH, ASPM, ASTN1, ASTN2, ASXL3, ASZ1, ATAD2B, ATAD5, ATCAY, ATF2, ATF3, ATF6, ATG10, ATG13, ATG16L1, ATG4D, ATG5, ATG7, ATM, ATP10B, ATP10D, ATP13A1, ATP13A4, ATP13A5, ATP2A2, ATP2B1, ATP2B2, ATP2C1, ATP6V0A4, ATP6V0D2, ATP6V1C2, ATP6V1H, ATP8A1, ATP8A2, ATRNL1, ATXN1, ATXN10, AUH, AVL9, AVPR1B, AZI2, AZIN2, B3GALNT2, B4GALNT3, B4GALT4, BAALC, BAIAP2L1, BANF2, BANK1, BAZ1A, BAZ1B, BBS12, BCAP29, BCAR3, BCAS3, BCKDHB, BEAN1, BEND5, BEND7, BEST3, BFAR, BFSP2, BICC1, BICDL1, BIRC6, BLMH, BLNK, BMAL2, BMERB1, BMF, BMP6, BMPER, BPGM, BRCA1, BRDT, BRINP2, BRINP3, BST1, BTC, BTG4, BTLA, BUB3, C10orf90, C17orf67, C17orf78, C18orf32, C1D, C1GALT1, C1QTNF7, C1orf185, C1orf198, C1orf50, C2CD2, C2CD3, C3orf70, C6orf89, C7, C7orf25, C8orf34, C8orf48, C9orf85, CA10, CA13, CA8, CABCOCO1, CACNA1A, CACNA1B, CACNA1D, CACNA1E, CACNA2D1, CACNA2D3, CACNB2, CACNG6, CADM1, CADM2, CADPS2, CALB1, CALCR, CALD1, CALHM3, CALN1, CAMK1D, CAMK4, CAMSAP2, CAMTA1, CAPN2, CAPRIN2, CAPZA2, CARMIL1, CASD1, CASQ2, CASR, CAST, CBL, CBLB, CBLN1, CBY2, CC2D2A, CCDC102A, CCDC112, CCDC14, CCDC148, CCDC149, CCDC171, CCDC174, CCDC191, CCDC192, CCDC197, CCDC30, CCDC39, CCDC50, CCDC6, CCDC68, CCDC73, CCDC85A, CCDC88A, CCDC89, CCDC91, CCDC93, CCKAR, CCL17, CCL28, CCNF, CCNT2, CCNY, CCSER1, CCT8L2, CD109, CD14, CD1E, CD247, CD300LB, CD47, CD53, CD69, CD80, CD86, CD96, CDC14A, CDC73, CDCA7L, CDH1, CDH10, CDH12, CDH13, CDH18, CDH19, CDH2, CDH23, CDH6, CDH8, CDH9, CDHR1, CDK14, CDK5RAP2, CDK6, CDKAL1, CDKL2, CDKN2A, CDS1, CELF2, CELSR1, CEMIP, CENPC, CENPH, CENPL, CEP104, CEP112, CEP128, CEP152, CEP162, CEP290, CEP63, CEP70, CEP85L, CEP95, CERS3, CES3, CFAP161, CFAP20, CFAP221, CFAP263, CFAP45, CFAP54, CFAP57, CFAP58, CFAP61, CFAP95, CFDP1, CGNL1, CHCHD3, CHD9, CHFR, CHMP2A, CHMP4C, CHN1, CHN2, CHP1, CHRM5, CHRNA3, CHRNA5, CHRNA9, CHST11, CHST9, CHSY1, CIAPIN1, CIB2, CIMAP1C, CKAP5, CLASP1, CLCA2, CLCN3, CLCN6, CLDN1, CLDN12, CLDN16, CLDN8, CLEC3B, CLEC4D, CLGN, CLIC5, CLMN, CLN8, CLOCK, CLPB, CLRN1, CLVS2, CLYBL, CMBL, CMC1, CMPK1, CMPK2, CMSS1, CMTM6, CNBD1, CNGA3, CNGB3, CNIH3, CNKSR3, CNNM1, CNNM2, CNTLN, CNTN3, CNTN4, CNTN5, CNTN6, CNTNAP4, CNTNAP5, CNTRL, COA1, COBL, COG3, COG5, COL10A1, COL11A1, COL13A1, COL14A1, COL24A1, COL25A1, COL28A1, COL6A3, COL6A5, COL6A6, COL8A1, COLEC10, COLEC12, COLGALT2, COLQ, COMMD10, COMMD4, COP1, COPS4, CORIN, CORO2B, CP, CPA3, CPA4, CPA6, CPAP, CPB1, CPED1, CPLANE1, CPNE3, CPNE5, CPPED1, CPQ, CRACD, CRB1, CREB3L2, CREB5, CRHBP, CRIM1, CRP, CRPPA, CRTAC1, CRY2, CRYBG1, CRYGS, CRYL1, CSGALNACT1, CSGALNACT2, CSMD1, CSMD2, CSMD3, CSNK1G3, CSPG4, CSPP1, CSRNP3, CSRP2, CSTA, CTIF, CTNNA3, CTNNBL1, CTNND2, CTSL, CTSV, CUBN, CUX1, CWC22, CWC27, CWF19L2, CXADR, CXCL12, CXCL8, CYBRD1, CYFIP2, CYP20A1, CYP39A1, CYP51A1, CYP7A1, CYYR1, DAAM1, DACH1, DAPK1, DAPK2, DARS1, DAW1, DCAF1, DCAF17, DCC, DCLK1, DCLK2, DCLRE1A, DCN, DDAH1, DDR1, DDX10, DDX4, DDX47, DDX54, DENND10, DENND1A, DENND1B, DEPDC1B, DEPDC5, DESI2, DEUP1, DGKB, DGKE, DGKG, DGKH, DHCR24, DHDDS, DHDH, DHRS9, DHX15, DHX16, DHX30, DHX32, DHX33, DHX37, DHX40, DIABLO, DIAPH3, DIP2A, DIP2B, DIPK1A, DIS3L, DIS3L2, DISC1, DISP1, DKK1, DLC1, DLG2, DLG5, DLGAP1, DLX6, DMC1, DMGDH, DMP1, DMXL2, DNAAF9, DNAH11, DNAH14, DNAH5, DNAH7, DNAH8, DNAH9, DNAJB11, DNAJC12, DNAJC17, DNAJC27, DNAJC5B, DNAJC7, DNER, DNM3, DNMBP, DOCK1, DOCK10, DOCK4, DOCK5, DOCK9, DOK5, DOK6, DOP1A, DPF3, DPP10, DPP4, DPP6, DPY19L2, DPYSL2, DRAM1, DRC9, DSC2, DSCAM, DSE, DSG1, DST, DTHD1, DTNA, DUOXA1, DUSP11, DUSP19, DYNC1I2, DYNC2LI1, DYSF, E2F5, E2F7, EBF2, EBF3, EBNA1BP2, EBPL, ECM2, EDARADD, EDEM3, EDIL3, EDN1, EDRF1, EEF1AKMT1, EEF1AKMT2, EFCAB11, EFEMP1, EFHB, EFR3A, EFR3B, EGLN1, EGLN3, EHBP1, EHD4, EHHADH, EIF2AK3, EIF2AK4, EIF2D, EIF3E, EIF4G3, ELAC2, ELAVL4, ELMO1, ELMOD1, ELOVL6, ELP1, EMC1, EMCN, EMILIN2, EML1, EML6, EMP2, EMSY, ENGASE, ENOX1, ENPP2, ENPP4, ENPP6, ENTPD7, ENTREP2, EOGT, EPAS1, EPB41, EPB41L2, EPB41L3, EPC2, EPCAM, EPDR1, EPHA3, EPHA6, EPHB1, EPHB2, EPS15, EPS15L1, EPS8, EPSTI1, EPYC, ERAP2, ERC1, ERCC6L2, ERG, ESR1, ESRP1, ESRRB, ESRRG, ESYT2, ETFA, ETFDH, ETNPPL, ETS2, EVA1C, EVC, EVL, EXOC1, EXOC2, EXT1, EXT2, EXTL3, EYA1, EYA4, F13A1, F5, FA2H, FAF1, FAM111B, FAM131C, FAM135B, FAM13A, FAM171A1, FAM174B, FAM177B, FAM184A, FAM185A, FAM20B, FAM216B, FAM227A, FAM234A, FAM3C, FAM76B, FAM78B, FAM89A, FARP1, FARP2, FARS2, FASTKD1, FAT4, FAXC, FBLN1, FBN1, FBN2, FBP2, FBXL13, FBXL17, FBXL4, FBXO10, FBXO11, FBXO40, FBXO42, FBXW7, FCHSD2, FER, FER1L6, FETUB, FEZ2, FGF12, FGF14, FGF7, FGF9, FGGY, FGL1, FHDC1, FHIP1A, FHIP2A, FHL5, FHOD3, FIG4, FIGLA, FIS1, FLI1, FLNB, FLT1, FMN1, FMN2, FMNL2, FMO2, FMOD, FNDC3A, FNDC7, FNIP2, FNTB, FOCAD, FOLH1, FOXN3, FOXO3, FOXP1, FRAS1, FREM2, FREM3, FRMD3, FRMD4A, FRMD4B, FRMD6, FRRS1, FRY, FSHR, FSIP1, FSTL4, FSTL5, FTMT, FTO, FYCO1, FYN, FZD1, FZD6, GAB1, GAB2, GABRA2, GABRG1, GABRG3, GABRR2, GAD2, GALNT10, GALNT11, GALNT13, GALNT14, GALNT17, GALNT18, GALNT2, GALR1, GANC, GAP43, GARIN2, GARIN6, GAS2, GAS7, GASK1B, GATA4, GBA3, GCH1, GCLC, GCNT3, GCSAM, GDA, GDAP1, GET1, GFOD1, GFOD2, GFPT1, GFRA1, GGCX, GHR, GIPC2, GJB2, GJB6, GJC3, GLDN, GLI3, GLP1R, GLRB, GLRX3, GLT1D1, GLYATL2, GMDS, GMPR, GNA14, GNAQ, GNG2, GNPAT, GNPTAB, GOLGA3, GOLGA7B, GOLIM4, GOPC, GOT1, GOT1L1, GPA33, GPAM, GPATCH2, GPHB5, GPHN, GPM6A, GPR137B, GPR156, GPR39, GPR55, GPR61, GPT2, GRAMD2B, GRB10, GRIA1, GRIA2, GRID2, GRIK2, GRIK3, GRIK5, GRIN2A, GRIP1, GRK5, GRM1, GRM5, GRM6, GRM7, GRXCR1, GRXCR2, GSAP, GSG1L, GSN, GSTCD, GSTO2, GTF2A1L, GTF2I, GTF3C1, GTF3C2, HAAO, HABP4, HACE1, HAPSTR1, HBP1, HCK, HCN1, HDIP1, HEATR4, HEATR5B, HEBP1, HELB, HELQ, HEMK2, HEPACAM2, HERC3, HERC5, HERC6, HERPUD1, HES1, HHAT, HHIPL2, HIP1, HIVEP1, HIVEP3, HLA-DOA, HLCS, HMCN1, HMGCLL1, HNRNPLL, HNRNPU, HOGA1, HOOK1, HOXB1, HPGD, HPGDS, HPS3, HPSE, HPSE2, HRC, HRG, HS1BP3, HS3ST5, HSD17B12, HSP90B1, HSPA12A, HSPA4L, HSPB8, HSPBAP1, HSPD1, HTR1B, HTR7, HVCN1, HYCC1, HYDIN, HYKK, ICA1, IDO2, IFFO2, IFIH1, IFNGR2, IFT140, IFT54, IFT80, IGF1R, IGF2BP1, IGFBP5, IGFBP7, IGSF10, IGSF11, IGSF21, IKZF1, IL17D, IL18RAP, IL20RB, IL23R, IL38, IL7, IL7R, ILDR1, ILDR2, IMPA1, IMPG1, INPP4A, INPP4B, INPP5D, INPP5F, INSC, INSIG1, INTS13, INTS8, INTS9, IQGAP2, IRAG1, IRAK3, ISL2, ISM1, ITFG1, ITGA1, ITGA2, ITGA4, ITGA6, ITGA9, ITGAE, ITGB5, ITGB8, ITGBL1, ITPR1, ITPR2, IVNS1ABP, IWS1, JADE1, JAK1, JAK2, JARID2, JAZF1, JHY, JMY, KALRN, KANK1, KATNIP, KBTBD12, KCMF1, KCND3, KCNE3, KCNG4, KCNH1, KCNH8, KCNIP4, KCNJ15, KCNK1, KCNK10, KCNK2, KCNK9, KCNMA1, KCNN1, KCNN2, KCNN3, KCNQ3, KCNQ5, KCNT2, KCTD8, KDM2A, KDM4C, KDR, KHDRBS2, KIAA0825, KIAA1143, KIAA1549L, KIDINS220, KIF13A, KIF13B, KIF21A, KIF26B, KIF5C, KIF6, KITLG, KLB, KLF12, KLF13, KLF3, KLF9, KLHL18, KLHL23, KLHL42, KLHL8, KLKB1, KLRF1, KLRF2, KLRK1, KMO, KMT2C, KPNA4, KPNA5, KPRP, KRT23, KRT72, KSR1, KSR2, LALBA, LAMA2, LARGE1, LARP1, LARS2, LATS2, LCA5L, LCE3B, LCLAT1, LCOR, LCORL, LCP1, LCT, LDAH, LDLRAD3, LDLRAD4, LEPR, LGALS3, LHCGR, LHFPL2, LHPP, LIMCH1, LIMD1, LIN7A, LINGO1, LIPC, LIPI, LITAF, LMAN1L, LMBR1, LMCD1, LMNB1, LMOD2, LMTK2, LMX1A, LNX1, LONRF2, LOX, LOXL2, LOXL3, LOXL4, LPAR3, LPCAT3, LPIN1, LPP, LRBA, LRCH3, LRFN5, LRG1, LRGUK, LRIT1, LRP1B, LRP2, LRP4, LRP6, LRRC2, LRRC36, LRRC52, LRRC58, LRRC7, LRRC74A, LRRC9, LRRD1, LRRFIP2, LRRIQ1, LRRIQ4, LRRK1, LRRK2, LRRTM3, LSAMP, LSG1, LSM3, LTA4H, LTBP1, LTBP2, LTN1, LXN, LY6G6C, LYPD6, LYPD6B, LYSMD4, LZTFL1, MACROD1, MAGI2, MAK, MALRD1, MAMDC2, MAN1A1, MAN2A1, MANBA, MAP1B, MAP2K6, MAP3K1, MAP3K20, MAP3K21, MAP3K9, MAPDA, MAPK10, MAPK14, MAPK8, MAPK8IP3, MAPK9, MAPKAP1, MAPRE2, MARCHF11, MARCHF3, MARCHF6, MARK4, MARVELD1, MASP1, MB21D2, MBD3L1, MBLAC2, MBNL1, MBOAT1, MBOAT2, MBTPS1, MC5R, MCC, MCEE, MCF2L2, MCM3AP, MCM5, MCOLN2, MCTP1, MCTP2, MCUB, MDGA2, MDN1, ME1, ME3, MECR, MED10, MED12L, MED27, MEGF10, MEGF11, MEGF9, MEIKIN, MEIS2, MEMO1, MEPE, METTL13, METTL15, METTL25, MEX3D, MFHAS1, MGARP, MGAT4B, MGAT4C, MGAT5, MGMT, MIDEAS, MIEF1, MIER3, MINAR2, MINDY4, MIPEP, MKLN1, MLH1, MLKL, MMP15, MMP3, MMS22L, MNAT1, MNS1, MOB3B, MOCOS, MON2, MOXD1, MPDZ, MPHOSPH6, MPRIP, MPV17, MPZL1, MRAP2, MRAS, MREG, MRPL44, MRPS25, MRPS27, MRPS28, MRPS30, MRRF, MRS2, MS4A15, MS4A2, MSH2, MSH3, MSI2, MSR1, MSRA, MTA3, MTCH2, MTCL1, MTHFD1L, MTMR2, MTMR4, MTMR7, MTSS1, MTUS1, MUL1, MVB12B, MYBPC3, MYC, MYCBP2, MYH15, MYH2, MYH4, MYH7, MYL2, MYLIP, MYLK, MYO10, MYO16, MYO18B, MYO1B, MYO1D, MYO3B, MYO5A, MYO5B, MYO5C, MYO6, MYO7A, MYO9B, MYOF, MYPN, MYSM1, NAALADL2, NACC2, NAF1, NALCN, NANOS1, NAPEPLD, NARS2, NAV3, NBAS, NBEAL1, NCALD, NCAM2, NCAPG2, NCBP3, NCEH1, NCF4, NCKAP5, NCMAP, NCOA2, NCOA7, NCS1, NDE1, NDNF, NDRG4, NDST3, NDST4, NDUFAB1, NDUFS4, NEB, NEDD9, NEIL1, NEIL3, NEK10, NEK4, NEK5, NELL1, NELL2, NETO2, NEU2, NEUROD4, NEXN, NFATC2, NFE2L2, NFE2L3, NFIC, NFKB1, NFXL1, NHLRC2, NHSL1, NIBAN1, NIPAL2, NIPAL3, NIPBL, NKD1, NKIRAS1, NLK, NLN, NMD3, NME7, NME8, NMNAT2, NNT, NOCT, NOL11, NOL12, NOL4, NOSTRIN, NOTCH2, NPL, NPNT, NPVF, NPY1R, NR2C2, NRAP, NRCAM, NRDC, NRDE2, NRG1, NRP1, NRP2, NRXN1, NSF, NSMCE2, NSUN7, NT5C1A, NT5C1B, NT5DC1, NT5DC3, NT5E, NTMT2, NTN1, NTPCR, NTRK3, NUBPL, NUDC, NUDCD1, NUDT9, NUFIP1, NUP107, NUP133, NUP54, NWD1, NWD2, NXPE3, NXPE4, NYAP2, OAS1, OBSCN, OCA2, OCIAD1, OLA1, OLFM2, OLFM3, OLIG1, OPALIN, OPN5, OPRK1, OPRL1, OPRM1, OR10W1, OR4K1, OR4K5, OR52N5, OR5B2, OR5K4, OR6C75, ORC4, ORC5, OSBP2, OSBPL3, OSBPL6, OSCAR, OSTN, OTOG, OTOGL, OTOL1, OTUD7A, OVCH1, OXGR1, OXR1, P2RX7, P3H1, P3H2, PACS1, PAG1, PAIP2B, PAK2, PAK5, PALLD, PAM, PAMR1, PAPPA, PAPPA2, PAPSS1, PAPSS2, PAQR5, PARD3, PARD3B, PARD6G, PARG, PARM1, PARP4, PARP8, PARPBP, PATJ, PAX3, PAX8, PAXIP1, PBX3, PC, PCBP3, PCCB, PCDH15, PCDH18, PCDH7, PCDH8, PCED1A, PCGF5, PCLO, PCM1, PCNX1, PCNX2, PCOLCE2, PCSK5, PCSK6, PDCD11, PDCD1LG2, PDCL, PDCL2, PDE11A, PDE1A, PDE1B, PDE1C, PDE3B, PDE4D, PDE5A, PDE6A, PDE7B, PDE8B, PDE9A, PDGFC, PDGFD, PDGFRA, PDGFRL, PDIA4, PDILT, PDLIM5, PDPK1, PDS5A, PDSS1, PDSS2, PDZRN4, PEAK1, PEBP4, PECAM1, PECR, PELI1, PER3, PEX1, PEX5L, PFKFB2, PGBD1, PGBD5, PGK2, PGM1, PGM5, PGR, PHACTR1, PHACTR2, PHF14, PHF20L1, PHF3, PHIP, PHLDB2, PHLPP1, PHYH, PIBF1, PID1, PIGB, PIGF, PIK3AP1, PIK3C2G, PIK3C3, PIK3R3, PINK1, PIP4K2A, PIP5K1B, PIPOX, PJA2, PKHD1, PKHD1L1, PKN2, PKNOX2, PKP2, PLA2G2C, PLA2G4D, PLA2G4F, PLA2G7, PLAAT5, PLAC8L1, PLB1, PLCE1, PLCH1, PLCL2, PLCXD3, PLD1, PLD5, PLEK, PLEKHA5, PLEKHA7, PLEKHB1, PLEKHM1, PLEKHM3, PLPBP, PLPP1, PLPP3, PLPP4, PLPPR1, PLPPR5, PLXDC1, PLXNA2, PMP2, PMS1, PNLIPRP3, POC1B, POC5, POFUT3, POGLUT2, POLR1A, POLR2M, POLR3E, PON1, POPDC2, POT1, POU1F1, POU2F1, PPA2, PPARGC1A, PPARGC1B, PPFIA1, PPFIBP2, PPIC, PPM1B, PPM1H, PPM1L, PPP1R12B, PPP1R21, PPP1R3A, PPP1R3E, PPP2R2B, PPP2R2C, PPP2R5A, PPP2R5E, PPP3CA, PPP3R1, PPP4R3A, PPP4R4, PPWD1, PRC1, PRCP, PRDM4, PRDM5, PREX1, PREX2, PRICKLE2, PRKAB2, PRKCB, PRKCE, PRKD1, PRKDC, PRKG1, PRKRA, PRMT2IP, PRMT3, PRMT7, PROKR1, PROSER1, PRPSAP1, PRTG, PSAP, PSD3, PSEN1, PSMA4, PSMD6, PSME4, PSMG1, PTCD3, PTCH1, PTCHD4, PTGER2, PTGER3, PTH, PTPN1, PTPN11, PTPN12, PTPN13, PTPN23, PTPN9, PTPRA, PTPRC, PTPRD, PTPRE, PTPRG, PTPRK, PTPRM, PTPRN2, PTPRO, PTPRQ, PTPRR, PTPRT, PTPRZ1, PUM2, PVALB, PVRIG, PYGL, PYROXD2, QKI, QRFPR, R3HCC1, R3HCC1L, R3HDM1, RAB10, RAB11FIP1, RAB11FIP4, RAB27B, RAB28, RAB2A, RAB30, RAB32, RAB33B, RAB37, RAB38, RAB3B, RAB3C, RAB3GAP1, RABEPK, RABGAP1, RABGGTA, RABL3, RAD50, RAD52, RAI14, RALB, RAMP3, RANBP10, RANBP3L, RAP1A, RAP1GAP2, RAPGEF4, RAPGEF6, RARB, RARRES1, RARS2, RASA2, RASAL2, RASSF9, RAVER2, RB1, RBFOX1, RBFOX2, RBM19, RBM20, RBM45, RBMS1, RBMS3, RBPJ, RCAN2, RCBTB1, RCBTB2, RCN3, RDX, REEP5, RELN, REV1, REV3L, REXO5, RFC1, RFC2, RFFL, RFTN1, RFX3, RFX4, RFX7, RFX8, RGL1, RGR, RGS20, RGS22, RGS5, RGS6, RGS8, RGSL1, RHBDD1, RHOBTB1, RHOJ, RIC1, RILPL1, RIMBP2, RIMS1, RIMS2, RIMS4, RIOX2, RMDN2, RNASEH2B, RNASEL, RNF130, RNF144B, RNF150, RNF152, RNF17, RNF175, RNF180, RNF212B, RNF7, RNMT, RNPC3, ROR2, RORA, RORB, ROS1, RPAP3, RPF2, RPGRIP1L, RPS5, RPS6KA2, RPTOR, RRAS2, RRBP1, RSPO2, RSU1, RTN4, RTP1, RUNDC3B, RUNX2, RYR2, RYR3, S100A12, S100A8, S100B, SAMD12, SAMD15, SAMD5, SAMSN1, SAP18, SAP30BP, SARS1, SASS6, SATB1, SBF2, SBSN, SBSPON, SCAMP1, SCAMP5, SCAPER, SCARA5, SCD5, SCEL, SCFD2, SCG5, SCHIP1, SCIN, SCN10A, SCN3A, SCN8A, SCNN1B, SCP2D1, SCRN1, SCUBE2, SDAD1, SDC1, SDCCAG8, SDK1, SDS, SEC22A, SEC23IP, SEC24B, SEC24D, SEC31B, SEC63, SEL1L, SEL1L3, SELL, SELP, SEMA3A, SEMA3C, SEMA3D, SEMA3E, SEMA4D, SEMA5A, SENP6, SENP7, SEPTIN11, SEPTIN12, SERGEF, SERINC5, SERPINA1, SERPINA11, SERPINB5, SERPINB7, SERPINB8, SERPINF1, SETBP1, SETD4, SETDB2, SFMBT2, SFSWAP, SFTA2, SGCD, SGCE, SGCG, SGCZ, SGMS1, SH2D4B, SH2D7, SH3BP4, SH3D19, SH3GL2, SH3PXD2A, SH3RF1, SH3RF3, SHANK2, SHC4, SHD, SHFL, SHLD1, SHOX2, SHROOM3, SHTN1, SI, SIAH3, SIK3, SIM1, SIMC1, SIN3A, SIPA1L1, SIPA1L2, SIRT6, SLAMF8, SLC10A2, SLC10A7, SLC12A6, SLC12A8, SLC14A2, SLC15A1, SLC15A5, SLC16A10, SLC16A9, SLC17A5, SLC18A2, SLC1A2, SLC22A1, SLC22A15, SLC22A3, SLC23A2, SLC24A3, SLC24A4, SLC25A12, SLC25A13, SLC25A17, SLC25A21, SLC26A8, SLC2A13, SLC30A8, SLC30A9, SLC31A1, SLC33A1, SLC35E1, SLC35E3, SLC35F3, SLC35F4, SLC35G2, SLC37A1, SLC39A11, SLC39A14, SLC41A2, SLC44A3, SLC44A5, SLC49A4, SLC4A10, SLC4A7, SLC4A8, SLC52A3, SLC6A2, SLC6A20, SLC6A3, SLC71A1, SLC7A1, SLC7A14, SLC7A2, SLC8A3, SLC9A9, SLC9B2, SLC9C1, SLCO1A2, SLCO2B1, SLCO3A1, SLCO4C1, SLCO5A1, SLF1, SLIT1, SLIT3, SLMAP, SMAP1, SMARCAL1, SMC4, SMC6, SMIM36, SMOC2, SMURF2, SNAP25, SNAP47, SNCAIP, SND1, SNRNP200, SNRPA1, SNTB1, SNTN, SNX29, SNX30, SNX31, SNX33, SNX4, SNX5, SNX9, SOHLH2, SORBS1, SORBS2, SORCS1, SORCS3, SOX6, SP110, SPAG1, SPAG17, SPAG9, SPATA16, SPATA17, SPCS2, SPDL1, SPEN, SPHKAP, SPINK5, SPIRE1, SPMIP4, SPMIP7, SPOCD1, SPTB, SPTBN1, SPTLC1, SPTLC2, SPTLC3, SRBD1, SRFBP1, SRGAP1, SRGAP3, SRP72, SRPK2, SRRM4, SSBP3, SSUH2, SSX2IP, ST3GAL5, ST6GAL1, ST6GALNAC5, ST8SIA1, ST8SIA2, ST8SIA6, STAB2, STAG1, STARD13, STARD5, STAT1, STAT4, STAT5B, STAU2, STIM1, STIM2, STK10, STK32B, STMN2, STMND1, STON1, STPG1, STPG2, STPG4, STRIP2, STX18, STX6, STX7, STXBP3, STXBP4, STXBP5, STXBP6, STYXL2, SUCLA2, SUCLG1, SUCLG2, SUDS3, SUFU, SULF1, SULT1E1, SUPT3H, SUSD4, SV2B, SV2C, SVOPL, SWAP70, SYK, SYNDIG1L, SYNE1, SYNE2, SYNPO2, SYNPR, SYT1, SYT13, SYT14, SYT17, SYT9, SYTL3, TAAR2, TAC3, TACR3, TAF2, TAF4, TAF5, TAL2, TANGO6, TAPT1, TARBP1, TARS1, TARS3, TASP1, TBC1D19, TBC1D22A, TBC1D23, TBC1D2B, TBC1D30, TBC1D32, TBC1D5, TBCE, TBCK, TBX15, TBX20, TBXAS1, TBXT, TCEA3, TCERG1L, TCF20, TCF4, TCF7L1, TCN2, TCP11L1, TDRD1, TDRD15, TDRD9, TEC, TECPR1, TECPR2, TECR, TEDDM1, TEK, TEKT5, TENM2, TENM4, TENT4B, TEP1, TERF1, TET1, TEX14, TEX2, TEX26, TEX35, TFDP2, TFEC, TFF2, TFPI2, TG, TGFBR3, THADA, THBS4, THNSL2, THRB, THSD7A, THSD7B, THUMPD2, TIAM1, TIMD4, TINAG, TLDC2, TLL2, TLR10, TLR2, TLR6, TM4SF1, TM4SF19, TM4SF4, TMC1, TMC5, TMCO1, TMEM100, TMEM106B, TMEM108, TMEM117, TMEM120B, TMEM131L, TMEM132C, TMEM14A, TMEM150A, TMEM165, TMEM185B, TMEM231, TMEM232, TMEM236, TMEM26, TMEM266, TMEM268, TMEM33, TMEM38B, TMEM39A, TMEM71, TMEM97, TMIGD1, TMPRSS11F, TMPRSS15, TMTC2, TNFAIP8, TNFRSF19, TNIK, TNNI3K, TNRC6C, TNS3, TOMM20L, TOPBP1, TOX2, TP53BP2, TP63, TPD52, TPH2, TPK1, TPRG1, TPST1, TPST2, TRABD2B, TRAF1, TRAK1, TRAM1, TRAM2, TRAPPC11, TRAPPC3L, TRAPPC9, TRAT1, TRHDE, TRHR, TRIM11, TRIM26, TRIM27, TRIM28, TRIM36, TRIM67, TRIM71, TRMT11, TRMU, TRNT1, TRPA1, TRPC3, TRPC4, TRPC7, TRPM3, TRPM8, TRPS1, TRPV6, TRRAP, TRUB1, TSEN2, TSHR, TSNARE1, TSPAN14, TSPAN3, TTC17, TTC28, TTC3, TTC7B, TTLL11, TTLL5, TTLL8, TUB, TUBGCP4, TUFT1, TULP4, TUSC3, TVP23A, TXK, TXNDC12, TXNDC16, TXNL4A, TYR, U2SURP, UBE2E3, UBE2M, UBE2Q2, UBE2W, UBE4B, UBIAD1, UBR3, UBR4, UBXN7, UCHL1, UFL1, UGCG, UGGT2, UGP2, UGT2A2, UHRF2, ULK3, ULK4, UMAD1, UMPS, UNC13A, UNC5D, UNC80, UPK1B, UPP1, UQCC2, URB2, USP13, USP18, USP28, USP30, USP34, USP40, USP45, USP46, USP48, USP53, USP54, UST, UTP18, UTRN, UVRAG, VAV3, VEGFC, VEPH1, VIPR2, VIT, VOPP1, VPS37A, VPS54, VPS8, VRK1, VRK2, VSNL1, VSTM4, VSTM5, VTI1A, VWA5B1, VWA8, VWC2, VWF, WARS2, WASL, WBP2NL, WDFY1, WDFY2, WDFY3, WDPCP, WDR27, WDR3, WDR33, WDR43, WDR64, WDR7, WDR70, WFDC10A, WFDC11, WFDC2, WIPI1, WLS, WNT2, WNT3A, WRN, WSCD2, WT1, WTIP, WWC2, WWTR1, XDH, XIRP2, XKR5, XKR9, XPNPEP1, XPO4, XPO6, XPO7, XPR1, XRCC1, XRCC4, XRN2, XXYLT1, XYLT1, YARS1, YIPF1, YIPF7, ZBBX, ZBTB11, ZBTB37, ZBTB40, ZBTB45, ZBTB5, ZC3H12D, ZC3H8, ZCCHC7, ZCWPW1, ZDHHC13, ZDHHC14, ZDHHC17, ZDHHC2, ZEB1, ZFAT, ZFHX4, ZFYVE9, ZHX3, ZMAT3, ZMAT4, ZMPSTE24, ZMYM2, ZMYM4, ZNF132, ZNF148, ZNF212, ZNF236, ZNF248, ZNF26, ZNF264, ZNF292, ZNF304, ZNF365, ZNF383, ZNF384, ZNF385B, ZNF407, ZNF423, ZNF518A, ZNF521, ZNF608, ZNF622, ZNF704, ZNF804B, ZNF827, ZNF862, ZNFX1, ZPBP, ZPLD1, ZRANB1, ZRANB3, ZSCAN12, ZSCAN23, ZSCAN31, ZSWIM3, ZSWIM9
